Paper: PMC3647065
Source: Rummagene, which extracts columns of genes from supplementary tables. Genes are given as human symbols even where the study used another organism, and not in the table's order.

Column: pone.0062857.s009.xls-Table_S3-Unnamed_1; pone.0062857.s009.xls-Table_S3-Unnamed_2
Caption: proteins that were enriched in the induced sample more than 6-fold (Fig. 2C, supplemental **Table S3**)  SOX2-associated proteins enriched in i-SOX2-DAOY. Proteins that were identified in all three induced and at least one uninduced MudPIT sample. Enrichment values are >6-fold.(XLS)  Click here for additional data file
Genes (88): ARMC8, PRPF4, LARP1, YPEL5, SRP72, SART3, CNP, KPNA4, RBM4, SRP68, LSM3, LAS1L, MTREX, ZNF384, IPO4, SET, INTS9, CALR, ANP32B, NOL9, PHC2, SOX2, ZNF687, DDX39A, IQGAP3, SMARCB1, MRPL4, TUBB3, SMC2, XRCC5, GCN1, DNAJA2, SLFN11, MAGEC1, PIAS1, TEX10, CTNND1, DNAJB6, IPO5, CSNK2A2, CUX1, CHD9, QSER1, SRP54, RANGAP1, RBM15, TUBA4A, NAA38, RBBP4, TUBA1A, USP7, SENP3, NCAPD2, DNAJA1, TNPO3, ANP32A, CHD7, BAG2, SGO2, MYEF2, INTS1, GID8, ZMYND8, SUGP2, HSD17B10, CDC73, PAF1, TUBB8, IMPDH2, CCN1, IPO7, PHC3, HSPB1, POP1, NOM1, ANAPC7, PPIH, ETV6, LSM2, ATP5F1A, PATZ1, PELP1, TUBB2A, CCNT1, SUPT5H, EHMT2, CCAR2, ASCC3

Column: pone.0062857.s008.xls-Table_S2-Unnamed_1; pone.0062857.s008.xls-Table_S2-Unnamed_2
Caption: MudPIT analyses without BY-adjusted significance (p>0.05), but with t-test significance (p<0.05) (Fig. 2B, supplemental **Table S2**)  SOX2-associated proteins only in Dox-treated i-SOX2-DAOY cells, p-Value (Student T-test)<0.05. Proteins identified in 3 of 3, Dox-induced DAOY MudPIT replicates that were statistically significant according to the student’s t-test (p<0.05), but were not significant according to the BY-adjustment (p>0.05).(XLS)  Click here for additional data file
Genes (39): MMS19, KCMF1, EP400, MLF2, NAP1L4, RALY, AKAP11, NCOR1, ARID3A, TSPYL1, C1QBP, RMND5B, SPEN, MKLN1, SEC16A, USP34, BAZ2B, AHCYL1, TNRC18, CHD3, CUL9, IRF2BP1, ZFHX4, LEO1, OLA1, SMC3, FOXC1, SHCBP1, SETD2, TUT1, UBR4, LONP1, SRSF4, ZNF644, TRIM33, RPP30, ZBTB7A, USP9X, USP24

Column: pone.0062857.s012.xls-Table_S6-Table_S6_Integration_of_Sox2-protein_interactomes_in_multiple_cell_systems
Caption: we compared SOX2-interactomes identified in each of these cellular contexts (supplemental Fig. 2, supplemental **Table S6**)  Integration of SOX2-protein interactomes in multiple cell systems. Proteins identified as SOX2-interacting proteins in DAOY MB cells (this report), U87 GB cells (unpublished data), ESC and ESC undergoing the early stages of differentiation [ESC-Diff] are listed in the left columns. Proteins common between the different interactomes are listed (progressing from Left to Right) as those found in two interactomes, three interactomes and four interactomes. The data from this table was used to construct the landscape presented in Figure 3.(XLS)  Click here for additional data file
Genes (283): USP15, OLA1, SLFN11, UTP14A, PRPF4, PIAS1, ENOX2, YWHAZ, SEPSECS, RPP30, MRPL15, INTS3, TSPYL1, MTA1, LSM2, C1QBP, ANAPC7, MBD2, SRP54, SOX6, TUBB2A, SRP68, ARID5B, WASHC2A, USP34, MRPS26, PPIH, BOD1L1, ETV6, SHCBP1, CAPN2, MTA3, RALY, KCMF1, RANBP10, ATP5F1A, YPEL5, EHMT2, WDR3, SAP130, GPN1, HSD17B10, ZDBF2, CDK11A, SIN3B, ZNF536, MAGEC1, ZNF687, TAF2, ANAPC5, ETV3, LARP1, CUL9, LSM6, DDX39A, ZNF609, SP2, POLR2C, DCAF1, MFAP1, MED22, MRPL1, PELP1, DNAJA2, NUP214, INTS1, EPS8, EP400, MRPL41, CDC26, IQGAP3, NUP93, MEIS2, SET, VPS33A, USP9X, MRPL12, PARVA, CNP, CHAF1B, CCN1, SMARCB1, SGO2, SLFN5, MECOM, ZNF787, IPO5, MKLN1, HSPB1, SENP3, RBBP4, MLF2, CTNNB1, TIA1, MACF1, RNGTT, MAGED2, CDK1, SETD2, TUBA1A, PPP6R1, SPEN, SMG6, INTS11, NOM1, TIAL1, SSB, SAMD4B, BRD8, RAE1, NOL9, LSM3, QSER1, NCAPD2, SCYL2, TENT2, INTS2, CHD8, MRPL39, BAZ2B, INTS7, FERMT2, TNRC18, CLOCK, TSHZ3, CTR9, KNL1, IMPDH2, PATZ1, JUND, TUBB8, MRPS35, GLI3, MRPS9, XPO5, FOXK2, CORO1B, AKAP11, TUBB3, ARMC8, RBM15, MAEA, RFX1, ANP32B, DNAJA1, RBM7, CTNND1, SRSF4, USP7, BAG5, PAF1, ZNF644, ZBTB5, CHD9, KCTD5, GATAD2A, TUT1, INTS9, TNPO1, GCN1, MRPL4, PWP1, SMARCA2, ARID1A, MTREX, CNOT3, SOX2, MYEF2, PBX2, MSL3, TEX10, LONP1, FOXC1, RBM4, TP73, AMOTL2, ZNF462, XRCC5, ILK, CBX2, ARID3A, LOX, TNPO3, SEC16A, HDAC3, CHD6, NAP1L4, ASCC3, PRKAR2B, CAD, FOXP4, ANP32A, CUX1, USP24, PPP2R5D, CALR, ZEB2, IPO7, BMI1, LGALS3BP, COPS3, ZBTB10, PHC2, ZFHX4, RNH1, MRPS22, CCAR2, UBR5, TBX3, ZMYM2, RMND5B, MEPCE, GPC4, NAA38, ANP32E, GID8, CCNT1, MSL1, MAGEC2, BRIX1, RUNX1, ARID3B, TRIM33, DNAJB6, INTS14, ANAPC2, PFKP, ARHGAP1, SCFD1, WDR26, ZMYND8, MIER1, THBS1, NIP7, MDN1, BAG2, OSBPL11, ZCCHC8, LEO1, ZBTB7A, TRERF1, MMS19, ZNF384, LAS1L, CSNK2A2, BAG3, CDC73, GLIS3, RANBP9, RANGAP1, MRPL9, PPP2R5C, AHCYL1, TUBA4A, TAF6L, SRP72, KPNA4, RMND5A, TRIM26, CHD3, SART3, DAP3, CDC23, CHD7, SMC2, SUPT5H, DNM1L, IRF2BP1, NCOR1, CBX4, POP1, UBR4, IPO4, MSI2, PHC3, CUL7, TUBG1, ANAPC4, PRKAR1A, SUGP2, ANAPC1, SMC3, TCF12

Column: pone.0062857.s012.xls-Table_S6-Unnamed_4
Genes (9): RANGAP1, NOL9, AHCYL1, MTA1, XRCC5, TEX10, USP9X, TBX3, SMARCB1

Column: pone.0062857.s012.xls-Table_S6-Unnamed_5
Genes (11): MRPL12, FOXP4, PELP1, LAS1L, XRCC5, MSI2, CDK1, ZCCHC8, TIAL1, MTREX, TEX10

Column: pone.0062857.s012.xls-Table_S6-Unnamed_6
Genes (16): XRCC5, TEX10, SSBP1, POLB, EP300, PARP2, RPA1, XPO4, MACROH2A1, RPA3, SALL4, RPA2, GATAD2B, MTA2, SSRP1, SMARCD1

Column: pone.0062857.s007.xls-Table_S1-Unnamed_1; pone.0062857.s007.xls-Table_S1-Unnamed_2
Caption: in three MudPIT analyses with the more stringent BY-adjusted significance p<0.05 (Fig. 2A, supplemental **Table S1**)  SOX2-associated proteins only in Dox-treated i-SOX2-DAOY cells, P-Value (BY-adjustment)<0.05. Proteins that were identified in all three induced M2-bead eluates, but not identified in uninduced samples, as SOX2-associated proteins by MudPIT analysis. NSAF values of the three replicates are averaged. Proteins identified were statistically significant as calculated by the BY-adjusted method (p<0.05).(XLS)  Click here for additional data file
Genes (156): COPS3, PRKAR2B, MIER1, ETV3, MRPL1, LSM6, SP2, MRPL15, DNM1L, MECOM, FERMT2, ANAPC4, SAP130, TRERF1, PRKAR1A, TRIM26, TAF2, ANAPC1, CBX2, MED22, CDC26, WDR26, KCTD5, PWP1, MRPS26, CHD6, TAF6L, GPN1, SMG6, TP73, FOXP4, ZBTB10, JUND, POLR2C, MDN1, ZNF609, CHD8, SEPSECS, PFKP, TCF12, RAE1, PPP2R5C, INTS2, ZEB2, MEIS2, CBX4, MAEA, CUL7, TIA1, OSBPL11, PBX2, CTNNB1, SSB, CDK11A, BAG3, TBX3, CTR9, MSI2, MSL3, RNGTT, ANAPC5, RMND5A, INTS3, ZNF536, SLFN5, ZCCHC8, CAD, MRPL39, MBD2, GLI3, WDR3, MTA1, PARVA, EPS8, MRPL12, NUP93, GATAD2A, MRPS9, MRPS35, SOX6, MFAP1, CHAF1B, ARID1A, LGALS3BP, VPS33A, MACF1, CNOT3, KNL1, CLOCK, CDK1, BAG5, UTP14A, SMARCA2, INTS7, ARID5B, ZDBF2, BMI1, MAGED2, CDC23, MRPS22, RBM7, FOXK2, MAGEC2, ZNF462, ANAPC2, LOX, MTA3, THBS1, CORO1B, DAP3, MEPCE, RFX1, RANBP9, TSHZ3, ARID3B, SAMD4B, SCYL2, XPO5, AMOTL2, NUP214, SIN3B, RANBP10, PPP6R1, DCAF1, INTS14, ANP32E, MRPL9, HDAC3, TUBG1, MRPL41, ZBTB5, INTS11, UBR5, BRD8, TIAL1, ARHGAP1, ZNF787, SCFD1, RUNX1, ZMYM2, BRIX1, ILK, USP15, TENT2, CAPN2, MSL1, GPC4, NIP7, PPP2R5D, BOD1L1, ENOX2, YWHAZ, WASHC2A, GLIS3, RNH1, TNPO1
